Paper: PMC8269054
Gene lists read by software from the paper's tables and supplementary files (Rummagene). Names were converted to human gene symbols, whatever the organism studied; row order is not kept.

Column: cancers-13-03184.nxml--Protein_Symbol
Caption: the same tissue region (correlation coefficients) [40]. These guidelines were fulfilled for 8 proteins (**Table 2**)  Differential intensity distributions of peptides (MALDI-MSI) and their corresponding proteins in tissue sections from neuroblastomas in high or other risk groupsCOL1A2COL6A3CRMP1HSPA5HIST1H2BCKRT9AHNAKNID2
Genes (7): CRMP1, AHNAK, COL1A2, COL6A3, KRT9, NID2, HSPA5
